Paper: PMC7220910
Source: Rummagene, which extracts columns of genes from supplementary tables. Genes are given as human symbols even where the study used another organism, and not in the table's order.

Column: 41389_2020_Article_234.nxml--Gene
Caption: Data were expressed using the comparative cycle threshold method. Primers used were in Table **1**  Primer sequencesSOX2CD133NANOGOCT4BIM1SNAILABCG2CD44USP38GAPDH
Genes (9): ABCG2, CD44, GAPDH, NANOG, POU5F1, PROM1, SNAI1, SOX2, USP38
